Paper: PMC7330453
Gene lists read by software from the paper's tables and supplementary files (Rummagene). Names were converted to human gene symbols, whatever the organism studied; row order is not kept.

Column: mmc1.docx-0-Gene_Name
Caption: Multimedia component 1
Genes (10): COL24A1, DCN, PLXNB2, S100A10, SERPINH1, LGALS1, S100A11, VTN, ANGPTL4, ANXA1

Column: mmc1.docx-0-Gene_Name_1
Caption: Multimedia component 1
Genes (10): ADAM17, NID1, COL5A1, FBN2, SERPINE1, SERPINE2, THBS1, COL5A2, FBN1, PLOD3

Column: mmc1.docx-1-Gene_Name
Caption: Multimedia component 1
Genes (5): FBLN2, ANXA4, SPARC, LOXL3, IGF2

Column: mmc1.docx-3-Gene_Name
Caption: Multimedia component 1
Genes (5): FAM20B, SPARC, FBLN2, ANXA4, IGF2

Column: mmc1.docx-3-Gene_Name_1
Caption: Multimedia component 1
Genes (5): LOXL3, PRSS2, EFEMP2, CLEC12B, ADAM10
